Paper: PMC6249767
Gene lists read by software from the paper's tables and supplementary files (Rummagene). Names were converted to human gene symbols, whatever the organism studied; row order is not kept.

Column: 12859_2018_2427_MOESM2_ESM.xlsx-AKAT_gene-Significant_genes_detected_only_by_AKAT_and_corresponding_p-value_of_all_methods_in_kidney_cancer_data_α_0_05_20531
Caption: and computing time of different methods are shown in Table 3. In Additional file **2**  The significant (associated with kidney cancer) genes only detected by knnAUC. (XLSX 16 kb)
Genes (61): ACTN2 ANKRD54 ANPEP APOE ARB2A ARHGEF33 ARPP21 ASH2L BSDC1 CCDC191 CCT6A CDYL2 CINP CNOT7 COTL1 CPT1B DSC2 ELFN2 ESD FAM90A1 FKTN HOOK1 IAPP ITM2A KCTD4 LNP1 LRRN4CL MAML3 MXRA7 NGDN NUDT8 OR2L3 PAGE3 PPP2R2A PRAF2 PSAP PSMB3 RBMY1B RCOR1 RFLNA RTN4RL1 SEC63 SERPINB10 SGCE SLC25A42 SNAPC3 SYCP1 TMEM130 TPH2 TSPAN12 TSPOAP1 UPB1 VAC14 VPS28 ZFY ZNF135 ZNF334 ZNF366 ZNF404 ZNF641 ZNF674

Column: 12859_2018_2427_MOESM3_ESM.xlsx-工作表1-Significant_genes_detected_only_by_CANOVA_and_corresponding_p-value_of_all_methods_in_kidney_cancer_data_α_0_05_20531
Caption: comparison of the power and computing time of different methods are shown in Table **3**  The significant (associated with kidney cancer) genes only detected by other methods. (XLSX 106 kb)
Genes (904): AANAT ABCC8 ABCG5 ABI3BP ACHE ACKR1 ACP2 ACSM2B ACTR6 ACY3 ACYP1 ADAM33 ADAMTS6 ADARB2 ADGRA3 ADGRB2 ADGRF5 ADGRL3 AGBL1 AGPAT2 AGPAT3 AGTR1 AHCY AIPL1 AK8 AKAP8L AKR1B10 ALG2 ALKBH3 AMDHD1 AMOTL1 AMY2A ANKFN1 ANKRD44 ANTXR2 AOC2 APBA2 APOA1 ARGFX ARID3C ARMS2 ASB12 ASPH ASPSCR1 ATCAY ATG13 ATL3 ATP10A ATP13A3 ATP2A2 ATP6V1B2 ATP6V1F ATP8A2 ATRIP AURKAIP1 B3GALT5 B3GAT1 B3GNT7 BAALC BACH1 BBLN BCAN BCS1L BLOC1S5 BLVRB BNIP2 BRF2 BSN C14orf119 C14orf180 C1GALT1C1 C1orf198 C4BPB C6orf141 C7orf33 CA14 CACNA1D CACNA1H CACNB3 CACNG2 CALML4 CAPN1 CARD6 CASP12 CASQ1 CATSPERB CATSPERT CATSPERZ CBLN1 CBS CCDC149 CCDC177 CCDC24 CCDC38 CCDC9B CCIN CCL17 CCL21 CCL3L1 CCNK CCNQ CD164L2 CD200R1L CD207 CD209 CDC42EP4 CDC42SE1 CDH17 CDK13 CDK5R2 CELA1 CELF1 CENPC CERCAM CERK CERS2 CFAP276 CFAP300 CFAP90 CFHR4 CHAT CHRM3 CHRND CHRNG CIAO2A CIB2 CIMIP2A CITED1 CKS2 CLDN3 CLEC2L CLEC3B CLTCL1 CLU CMKLR1 CNGB1 CNGB3 CNOT1 CNOT6L CNTF CNTN2 CNTN6 COG1 COL11A2 COMMD10 COPS7A COPS9 CORO2A COX6A1 COX6B1 COX7A1 COX7A2 CPB1 CPXM1 CRACDL CRAT CRB1 CREB3L1 CRELD1 CRHR1 CRIP2 CRX CSAG3 CST2 CSTPP1 CT45A1 CTRC CTSE CXCL2 CXCR1 CXCR2 CXorf38 CYLC2 CYP11B1 CYP2F1 CYP2S1 CYP2W1 CYSLTR2 DAB1 DAD1 DAGLA DCAF5 DCLK2 DCPS DCUN1D5 DDAH2 DDX18 DDX3Y DEDD2 DEK DGAT1 DHRS7B DHX35 DISP2 DMBT1 DMBX1 DNAH5 DNAI1 DNAJA2 DNAJB6 DNAJC10 DNAJC5 DOCK7 DPF1 DQX1 DSPP DTX3 DUOXA1 DZIP1L DZIP3 EDN3 EEF1A1 EFR3A EGR1 EGR4 EIF1AX EIF2S1 EIF3M EIF4A2 EIF5B ELMOD2 EMC10 EMG1 EMILIN3 ENDOU ENO3 ENOX2 EPC1 EPO ESPN ESR2 ETF1 ETV1 ETV3 ETV5 F2 FAAP24 FABP3 FAH FAM124B FAM161A FAM20A FAM3A FAM76A FAM9A FANCB FBXL5 FBXO25 FBXO40 FCGR3B FCRL1 FCRLA FCSK FGF12 FGF17 FGF18 FGF22 FGF5 FGG FIS1 FKBP3 FMOD FOXD1 FOXL2NB FRMD3 FRMD5 FRMPD2 FST FTL FUNDC2 FYTTD1 FZD2 FZD8 GABRQ GADD45GIP1 GAL GALNT13 GAMT GAP43 GAS2L2 GAS6 GATA1 GATC GCFC2 GDA GDF5 GFPT1 GFRA1 GGT1 GH1 GHRL GJA5 GJB2 GJB3 GJB6 GLI1 GMPS GNG4 GNPTAB GOLGA6A GOLT1B GPHRA GPR107 GPR15 GPR158 GPR179 GPR180 GPR45 GPR50 GPR87 GPRIN2 GRB2 GRHL3 GRK3 GRK7 GRM3 GRPR GSDMC GSTT1 GTF2H4 GTF3C3 GUCD1 GYPA H1-5 H1-6 H2AC11 H2BC14 H3-3B H3-4 H3-5 H3C12 H3C4 H3C7 H4C16 H4C5 HADHA HCAR2 HDAC1 HDAC4 HELQ HEMK1 HEPACAM HEPHL1 HERC3 HHIPL2 HLF HMBS HMGA1 HMGA2 HMGB2 HNRNPH3 HOXA3 HP HPGDS HR HRCT1 HS3ST1 HSD17B14 HSF5 HSH2D HUS1B HYAL3 ICAM4 ICAM5 IDH3G IFIT2 IFITM5 IFNAR1 IFNL1 IFT20 IGF1R IGFL2 IGFN1 IGSF1 IHH IL13 IL17RC INHBA INMT INSM2 INTU IRAK4 IREB2 ISLR2 ITGA3 ITPR3 IZUMO1 KATNA1 KCNAB2 KCNK4 KCNV1 KCP KDELR1 KDM4A KDM4D KDM6B KDM8 KIF23 KLF14 KLHDC2 KLHL23 KLHL29 KLHL4 KLHL7 KLK11 KLK4 KLK8 KPNB1 KRT25 KRT33A KRT6A KRT6B KRT73 KRT84 KRTAP1-5 LAMB3 LARS1 LCT LDLRAD1 LEO1 LETMD1 LHX6 LHX9 LIF LIPE LIPN LMF1 LMO2 LOXL1 LPA LPAR2 LPAR4 LPO LRCH2 LRFN2 LRFN5 LRIF1 LRP8 LRRC31 LTB LTBP1 LTF LYPD4 LYRM1 MACO1 MACROH2A1 MAGEA12 MAGIX MAJIN MAMSTR MAPK1 MAPK14 MAPRE1 MAPRE3 MATN4 MBL2 MCAT MCM3 MCMDC2 MCRS1 MCU MED13L METTL6 MFAP2 MIIP MKX MLF2 MLNR MMP15 MMP7 MMRN1 MOB3B MORC3 MORF4L2 MORN3 MPDU1 MPLKIP MPPE1 MRC2 MRGPRE MRI1 MRM1 MRPL38 MRPL4 MRPL52 MRPS12 MRPS23 MRPS26 MTA3 MTAP MTCL2 MTMR6 MTPAP MTR MTREX MUC5B MUCL3 MUSK MVK MYBPC3 MYEF2 MYH13 MYRF NAA20 NAGLU NAT9 NCAN NCAPD2 NCOA6 NDFIP2 NDRG4 NDUFA1 NDUFA3 NDUFA8 NDUFAB1 NDUFS5 NDUFS6 NECTIN1 NEDD8 NEGR1 NELFCD NENF NEUROD1 NEUROD2 NF1 NFIL3 NFYB NKX2-3 NOC4L NOLC1 NOS2 NOVA1 NPEPPS NPFFR1 NPTX1 NQO2 NR2F6 NSG1 NSG2 NTN3 NUBP1 NUDCD1 NUDT14 NUMB NUP210L NUP93 NUP98 NVL NXF1 NXF2 NXNL2 OBSL1 ODAD2 OLA1 OR10W1 OR13A1 OR1G1 OR2A4 OR2AT4 OR2H2 OR9A4 OSGEPL1 OTP OTULINL P2RX1 PADI6 PAGE2B PANK4 PANX1 PAPOLA PARD3 PAX6 PCDHA1 PCDHA7 PCDHB15 PCDHGA6 PCDHGA8 PCDHGB6 PCF11 PCP2 PCSK5 PDE10A PDE11A PDE1C PDE8A PDPN PDX1 PFDN6 PGAP3 PGAP4 PGC PGLYRP2 PGP PGPEP1 PHF23 PI4K2B PIK3AP1 PITRM1 PKP1 PLEKHA8 PLEKHH1 PLIN1 PMEL PMPCA PNN PNPLA6 POC1B POLR2L POPDC3 PP2D1 PPARGC1B PPEF2 PPFIBP1 PPIP5K2 PPP1CB PPP1R14D PRAC2 PRAP1 PRDX5 PRKAB2 PRKCG PRKRA PRODH PRR27 PRRX2 PRSS12 PRSS21 PSD PSMB5 PSME1 PTCHD4 PTF1A PTGER2 PTK2 PTN PZP QKI QNG1 QSOX1 R3HDM2 RAB26 RAD1 RASA4 RASGRF1 RASL10B RBM15 RBM20 RBP1 RBP4 RBP7 RCC1L RETSAT RFK RFPL4A RFPL4B RFX3 RFX4 RGMA RGS7BP RGSL1 RHBDD1 RHO RIMS1 RIPOR3 RNF113B RNF114 RNF14 RNF40 RPL14 RPRD2 RPS29 RPTN RSKR RTRAF RYR1 S100A1 S100A11 SAA1 SAA4 SAGE1 SAMD10 SASH1 SBDS SBF2 SBSN SCAF4 SDE2 SDF2L1 SDK2 SEC14L1 SEL1L2 SELENOT SELL SENP6 SERP2 SERPINA12 SERPINA6 SERPINB3 SERPINF2 SGCD SH3TC1 SHB SHOC2 SHOX SIGLEC6 SIX2 SKA2 SKIC2 SLC13A4 SLC17A8 SLC22A23 SLC22A9 SLC24A5 SLC25A19 SLC25A41 SLC26A9 SLC31A2 SLC34A2 SLC38A10 SLC39A13 SLC4A10 SLC4A4 SLC5A6 SLC6A14 SLC71A1 SLITRK1 SMAD3 SMAP1 SMARCD3 SMC2 SMCO4 SMO SMPDL3B SNCG SNED1 SNRPB2 SOCS7 SOX1 SOX2 SOX4 SP7 SPATA31C1 SPATA31E1 SPATA6L SPECC1L SPINK7 SPPL2C SPTBN4 SRGAP2 SRPX2 SRSF12 SSRP1 ST18 STH STMN2 STRA8 STRN3 STXBP2 SUPT20HL2 SURF2 SUSD6 SWI5 SYTL2 SZT2 TAAR1 TAAR5 TAF1B TAS2R3 TAT TBATA TBC1D23 TBC1D3G TBX20 TCAF1 TCEAL1 TEAD3 TECR TEKT2 TENM4 TEX13B TGM5 THAP5 THBS4 THOC7 TIFA TIMM22 TK2 TLL2 TMC5 TMEM138 TMEM151A TMEM170B TMEM200C TMEM205 TMEM219 TMEM278 TMEM51 TMEM59L TMEM65 TMEM70 TMPRSS11A TMPRSS6 TNFRSF11A TNFRSF12A TNFRSF13B TNFSF11 TNNC2 TNNT1 TOM1 TOMM70 TP53I3 TP63 TPRA1 TPSD1 TPSG1 TRABD2A TRAF3 TRAF4 TRIM13 TRIM17 TRIM61 TRIM63 TRIML2 TRMT10B TRMT13 TSKS TSPAN19 TUBB8 TULP1 TULP2 TXNDC2 TXNRD1 UAP1L1 UBE2N UBE2U UBL4B UBL5 UBR4 UGT1A9 UGT2B4 ULK3 UPK1A UPK2 UQCC2 UQCC6 UQCR11 USP18 USP32 USP45 VDAC3 VEGFD VGF VN1R1 VN1R2 VPS37A VSTM1 VTN WAPL WBP1 WDCP WDR12 WDR82 WDR83OS WDR88 WFDC12 WFDC5 XAGE1B XG XKRX XRCC5 XRN2 YAE1 YES1 ZBBX ZBED2 ZBED5 ZBTB14 ZBTB18 ZBTB3 ZBTB45 ZBTB5 ZC3HAV1 ZDHHC24 ZFP37 ZFR2 ZNF215 ZNF233 ZNF273 ZNF30 ZNF415 ZNF497 ZNF507 ZNF549 ZNF566 ZNF569 ZNF570 ZNF572 ZNF577 ZNF616 ZNF689 ZNF75D ZNF761 ZNF835 ZSCAN30

Column: 12859_2018_Article_2427.nxml--Variables
Caption: of all methods for chronic hepatitis B (CHB) dataset [17] is shown in Table **2**  Corresponding p-values of liver inflammation grades in CHB dataset (α = 0.05)GenderAgeASTALTHBVDLX3ALPK1YBX1ZNF75ASPP2TTLL4TTLL7AGAP3DCTN4IGF1RPRDX2NKAPLNRXN1NXF2Pou2f2SIRPB2TRD
Genes (16): ALPK1 DCTN4 DLX3 GPT IGF1R NKAPL NRXN1 NXF2 PRDX2 SIRPB2 SPP2 TRD TTLL4 TTLL7 YBX1 ZNF75A
